Paper: PMC6905433
Source: Rummagene, which extracts columns of genes from supplementary tables. Genes are given as human symbols even where the study used another organism, and not in the table's order.

Column: NIHMS1544232-supplement-5.xlsx-Genes_in_DMR-Group1-Unnamed_5
Caption: a pathway that has not been previously associated with MRTs or ATRTs (Figure 3F; **Table S3**)
Genes (413): AASDH, ABRAXAS2, ABTB2, ACACB, ACTN3, ACTR1A, ADAMTS3, ADD1, ADH5, ADNP2, AHNAK, AIP, AKAP13, ALDH18A1, ANAPC5, ANAPC7, ANKDD1A, ANKRD52, AP5B1, ARAP1, ARFGAP2, ARHGAP28, ARHGAP9, ARL3, ASIC1, ATF7, ATF7IP, ATP2A2, ATP5MC2, ATP9A, AURKA, AVIL, BAG3, BAZ2A, BBS4, BET1L, BICDL1, BLOC1S2, BMF, BPI, BRSK2, BST1, C1QL4, C1QTNF6, C1RL, C21orf58, C2CD2L, CACNB3, CAMK2G, CARD10, CBFA2T2, CBX7, CCDC68, CCND2, CD59, CD82, CDC25B, CELSR1, CENATAC, CEND1, CENPB, CENPM, CEP295, CEP55, CFL1, CHD2, CHD4, CHFR, CHUK, CIDEA, CKAP5, CLCF1, CLN6, CNIH2, COG3, COL18A1, COL4A1, COL4A2, COQ5, CORO1B, CORO1C, COX14, COX5A, CRACR2B, CREB3L1, CRKL, CSTB, CSTPP1, CTR9, CTSA, CTSC, CTSF, CTSH, CYB5A, CYFIP1, CYP26C1, DAGLA, DCTN2, DDX55, DEAF1, DENND5A, DENND6B, DGKZ, DIABLO, DIDO1, DLGAP1, DNAJC14, DNAJC9, DOCK9, DPAGT1, DPF2, DPP3, DRC10, EDC3, EEF1G, EFEMP2, EHBP1L1, EHD1, EID3, EIF2B1, EIF3D, EIF4G2, EMILIN2, EPS8L2, ETS1, FAM149B1, FAM174B, FAM222A, FBXL14, FERMT3, FJX1, FKBP4, FLI1, GANAB, GAS6, GBF1, GDPD5, GOLGA3, GOLGA8A, GOLGA8B, GRK2, GRSF1, HCK, HLCS, HMOX1, HMX1, HNRNPF, HNRNPH3, HNRNPUL2, HOXC11, HPD, HYPK, IDI1, IFFO1, IFITM3, IGDCC3, IGDCC4, IKZF4, INPP5A, INPPL1, IRF7, ISLR, ISLR2, ITPKA, KATNAL2, KCNH3, KCNJ4, KCTD1, KDELR3, KDM2B, KIAA1755, KIF23, KIF3B, KMT2D, KMT5A, KRT7, KRT8, L3MBTL4, LAG3, LAMA5, LARGE2, LDB1, LETM1, LHPP, LIF, LIME1, LRP4, LRP5, LRRK1, LTBP3, LZTS2, LZTS3, MACROD1, MAEA, MAML3, MANBAL, MAP3K11, MAP3K12, MAP4K2, MAPK8IP2, MAPKBP1, MARK2, MBD6, MDM2, MFNG, MIMS2, MLXIP, MMP9, MORC3, MRPL21, MRPL43, MTA2, MTCL2, MTG2, MUS81, MXD4, MXI1, MYL6, NCAM2, NCAPD2, NCOR2, NDUFB8, NECAB3, NFATC2, NINJ2, NOL4L, NOLC1, NOP14, NOP56, NRSN2, NUMA1, NUP50, OAZ2, PABPC1L, PAFAH1B2, PALD1, PALLD, PAOX, PARP4, PAX2, PC, PCBP2, PDE2A, PDGFB, PEDS1, PEDS1-UBE2V1, PFKFB3, PHF11, PICK1, PIF1, PITPNM2, PITX3, PLBD1, POLN, PPP2R1B, PPP2R2C, PPP3CB, PRDM11, PRMT2, PRPF40B, PRPH, PRR14L, PRR5, PSAP, PSD, PSMC3, PSTPIP2, PTGES3, PTPN6, PXN, PYGM, RAB1B, RAB3IL1, RACGAP1, RAE1, RANBP1, RARG, RASA3, RBM39, RBM4, RBM4B, RCCD1, RCOR2, RELA, RGS12, RIPOR3, RIPPLY3, RITA1, RNF34, ROM1, ROMO1, RPL3, RPS24, RPS3, RPS6KA4, RPS6KB2, RRP7A, RSRC2, RTF1, RTN3, RTN4RL2, RUFY2, SAC3D1, SACS, SART1, SCAF4, SCN2B, SCYL1, SDC4, SEC24C, SEC31A, SEC31B, SEMA4G, SERF2, SERPINB8, SETD1B, SF1, SH2B3, SH3BP2, SIM2, SIPA1, SKA3, SKIDA1, SKOR1, SLC11A2, SLC15A3, SLC19A1, SLC25A22, SLC2A4RG, SLC35C1, SLC38A1, SLC39A13, SLC3A2, SMAD6, SMAD7, SMARCD1, SMOX, SNRNP35, SNRPD3, SNX15, SNX32, SORCS2, SP1, SPOCK2, SPRYD3, SSH1, STAM, STARD10, STAT6, STIP1, STK32C, STMN3, STRA6, SVIL, SYS1, SYT7, SYVN1, TACC2, TBX3, TCF20, TCF4, TCIRG1, TEF, TENM4, TFCP2, TLE3, TMBIM4, TMEM120B, TMEM132A, TMEM200C, TMEM258, TMEM80, TNNC2, TNRC6B, TNS2, TP53RK, TPD52L2, TRABD, TRIM2, TRIM69, TRIM8, TRIP4, TRPM2, TSKU, TSPAN4, TUT1, TXNRD1, TYRO3, UBE2L3, UBE2V1, UBTD1, ULK1, ULK3, UNC5B, UQCC3, USP2, VCL, VEGFB, VPS11, VSIG10, WBP1L, WNT5B, XRCC6, ZBED11, ZBTB46, ZC3H7B, ZFY, ZMIZ1, ZMYND8, ZNF335, ZNF710, ZNRF3, ZSWIM1

Column: NIHMS1544232-supplement-5.xlsx-Genes_in_DMR-Group3-Unnamed_4
Caption: a pathway that has not been previously associated with MRTs or ATRTs (Figure 3F; **Table S3**)
Genes (387): ABHD8, ACOT1, ACOT2, ACP2, ADGRL1, ADRA2A, ADSL, AFG3L2, AHCY, AHNAK, AKAP6, ANKRD24, ANO5, AP4E1, AP5B1, AQR, ARHGAP11A, ARHGAP11B, ARHGAP45, ARHGAP8, ARL3, ARMH4, ASB2, ASIP, ASXL3, ATP5F1A, ATP5MJ, BAIAP2L2, BBS4, BCL2L13, BCL2L2, BCL2L2-PABPN1, BMP7, BRD4, C11orf58, C1QTNF4, CA11, CA12, CACNA1A, CAMSAP3, CAPRIN1, CAVIN3, CBLN2, CCAR1, CCDC102B, CCDC178, CCDC8, CCDC89, CD248, CDC123, CDH19, CDH2, CDKL1, CDON, CELF2, CENPB, CEP76, CHKA, CHUK, CKAP5, CLNS1A, CLYBL, COA8, COL18A1, COL6A1, COL6A2, COPE, COX5A, COX8A, CREM, CSTF3, CTNNA3, CUBN, CUTC, CYB561A3, DACH1, DACT3, DCC, DCLRE1C, DCUN1D5, DDX27, DDX39A, DEAF1, DENND2B, DENND5A, DLGAP4, DLST, DMPK, DNAJB1, DNAJB12, DOK6, DPH6, DSG2, DTNA, EEF1G, EEF2, EHBP1L1, EHD2, EIF3L, EIF3M, ELANE, ELAVL1, ELP2, EP300, EPC1, EPS8L2, ERCC1, ERLIN1, FBXL12, FBXO22, FCHO1, FEM1A, FGF14, FGF9, FKBP3, FNDC11, FOSB, FRMD6, FUT4, FUT5, FUZ, GABRG3, GAL3ST1, GART, GAS2, GAS2L1, GATD1, GCDH, GDF5, GNPNAT1, GON7, GPC6, GPR158, GRIN3B, GTPBP4, HACD3, HAUS1, HERC2, HMG20B, HNRNPF, HNRNPM, HOOK2, HSPA12B, HYLS1, ICAM5, IFT43, IGF1R, IL17D, ILF3, IRF2BP1, IRF7, ITGBL1, JPH4, KANK3, KBTBD6, KCNK10, KIF5B, KLC1, KLHL14, KLHL22, KLK8, KLK9, L3HYPDH, LGALS1, LMTK3, LRRC4C, LRRTM3, LTO1, MAB21L1, MACROD1, MAML2, MAMSTR, MAPK11, MAPK6, MAPRE1, MAPRE2, MAST1, MASTL, MCM3AP, MCMBP, MCTP2, MED16, MED17, MIER2, MIS18A, MMRN2, MORF4L1, MRPL34, MTPAP, MYL12A, MYO9B, NALCN, NALF1, NBEA, NDUFA11, NDUFAF1, NDUFS3, NELFCD, NELL1, NFIX, NLRX1, NOL4, NOLC1, NOP56, NPAS3, NR1H3, NRG3, NUDT13, NUDT5, PANK2, PAPLN, PCDH9, PCGF6, PCNA, PCP4, PDCD11, PDCD2L, PDIA3, PHETA2, PHF21B, PHOX2A, PIWIL4, PKP3, PLA2G4C, PLEKHA4, PLTP, PLXNB2, PNMA8B, POLG, PPIB, PPP3CB, PRAME, PRKD1, PRKG1, PRORP, PRPF39, PRR5-ARHGAP8, PSMA3, PSMA6, PSMG2, PSPC1, PTPMT1, PTPRS, RAB11A, RAB27A, RAB31, RAB38, RANGAP1, RASA3, RASIP1, RBM20, RBM25, RBX1, RCN1, REC8, RFXANK, RGCC, RHCG, RIN2, RIOX1, RNF138, RNF6, RNH1, ROBO3, RPL36AL, RPL4, RPP25, RPP38, RPS19, RPS24, RPS29, RPS3, RPS4Y1, RPS5, RPS6KA4, RPS9, RSU1, RTF1, RUNX1, S1PR5, SAC3D1, SACK1D, SACS, SAE1, SCAMP5, SCARF2, SDHAF2, SEC23B, SERPINH1, SERTAD1, SEZ6L, SF1, SGSM3, SH3GL1, SH3PXD2A, SHLD2, SIPA1L3, SKA3, SLAIN1, SLC17A6, SLC17A7, SLC19A1, SLC25A42, SLC35C1, SLC35E4, SLC3A2, SLK, SMCHD1, SMG9, SNRPA, SNRPD1, SNUPN, SPECC1L, SPTBN4, STYX, SUCLA2, SUMO3, SVIP, SYCE2, SYNE2, TBX1, TCF20, TCIRG1, TECR, TGFB3, THOC5, THOP1, TIAL1, TIMM13, TIPIN, TLNRD1, TM9SF2, TMC4, TMED10, TMEM134, TMEM179B, TMEM200C, TMEM223, TMEM80, TNFSF13B, TPD52L2, TPM4, TRABD, TRIM5, TRIP4, TRPM4, TTC38, TTC9C, TUBGCP6, U2AF2, UCKL1, UNC13A, UPF2, UQCC3, VPS11, WDR25, WDR74, WDR89, WT1, XPNPEP3, YBEY, YDJC, YJU2B, YY1, ZC3H12C, ZDHHC13, ZDHHC16, ZFY, ZNF146, ZNF217, ZNF221, ZNF341, ZNF43, ZNF440, ZNF529, ZNF565, ZNF579, ZNF699, ZNF70, ZNF74, ZNF770, ZNF875, ZNF878, ZNRF3, ZSCAN2, ZSCAN5A, ZSWIM9

Column: NIHMS1544232-supplement-5.xlsx-Genes_in_DMR-Group4-Unnamed_4
Caption: a pathway that has not been previously associated with MRTs or ATRTs (Figure 3F; **Table S3**)
Genes (254): ADGRB1, ADORA2A, ADRA1D, AGPAT3, ALX4, ANK1, APOBEC3G, ARAP3, ARHGAP39, ARHGAP9, ARHGDIB, ASIP, ATN1, ATP9A, BACH1, BACH2, BCL2, BCOR, BHMT, BIRC3, CABLES1, CASP1, CCDC68, CD93, CD99, CDH12, CDYL, CELF4, COXFA4L2, CPLX1, CPT1A, CPXM1, CRHBP, CST6, CTSZ, CXADR, CXXC5, CYB5R2, CYTL1, DEF6, DGKQ, DHRSX, DLGAP1, DRD4, EID3, EMILIN2, ERG, ERI1, ETV7, F2RL1, FAM162B, FAR2, FBRSL1, FERMT3, FGF18, FGF5, FGFR1, FIP1L1, FKBP5, FLI1, FMNL3, FOXP4, GATA6, GPRASP3, GPRIN1, GRAMD4, GSX2, GYG2, H2BC12, H3C11, H4C9, HAND2, HAUS7, HDAC7, HFE, HLA-DQB1, HLA-G, HLCS, HTATIP2, IFFO1, IGSF9B, IRAK3, ITGB2, JAM3, KATNAL2, KCNE3, KCNH3, KCNJ8, KCNK17, KCNS1, KIAA1671, KLHDC7B, KRT7, KRT8, LAG3, LAYN, LHFPL2, LIME1, LTBR, LYRM4, MACROD1, MAML2, MAML3, MAOB, MARK2, MATN4, MBP, MCAM, MCIDAS, MGARP, MGST2, MICAL3, MORN3, MX1, MX2, NAALADL1, NCOR2, NDUFC1, NEDD4L, NFATC1, NKX2-5, NLGN4Y, NLRX1, NME5, NPEPL1, NPR3, NR2E1, NRN1, NRXN2, OPLAH, OSTM1, P2RY6, P2RY8, PARVB, PCDH19, PCDHA1, PCDHA10, PCDHA11, PCDHA12, PCDHA13, PCDHA2, PCDHA3, PCDHA4, PCDHA5, PCDHA6, PCDHA7, PCDHA8, PCDHA9, PCDHAC1, PCDHAC2, PCDHB10, PCDHB6, PCDHGA1, PCDHGA10, PCDHGA11, PCDHGA12, PCDHGA2, PCDHGA3, PCDHGA4, PCDHGA5, PCDHGA6, PCDHGA7, PCDHGA8, PCDHGA9, PCDHGB1, PCDHGB2, PCDHGB3, PCDHGB4, PCDHGB6, PCDHGB7, PCDHGC3, PCDHGC4, PCED1B, PDLIM2, PDXK, PEX26, PHOX2A, PIEZO2, PITX1, POLE, POLH, PPP1R16B, PPP1R3G, PRDM8, PRPH, PRR14L, PRRG4, PSMG4, PTPN2, RAB31, RAB38, RAC2, RALGAPA2, RASL10A, RCN1, RHOD, RIPOR3, RPS6KA2, RTN4R, RUNX1, SERPINB1, SERPINB9, SHROOM1, SIGIRR, SLC17A9, SLC25A45, SLC34A2, SLC38A1, SLC43A3, SMAD7, SMIM10, SOD3, SOX7, SPON2, SSH1, ST14, STAR, STK10, STK3, SYN3, TAFA5, TBC1D22A, TBCA, TBX1, TCF20, TCF4, TEAD1, TFEB, TGIF1, THBS2, THBS4, TMEM116, TMEM200C, TNFAIP3, TNFRSF10C, TRPM2, TSC22D3, TSPAN18, TSPYL5, TTC28, TUBA8, TXNRD1, TXNRD2, WNT10B, WNT11, WNT5B, WT1, WWC3, ZC3H12D, ZNF385A, ZNF391, ZNF516, ZNF75D, ZSCAN12

Column: NIHMS1544232-supplement-7.xlsx-MRT_ATRT-MYC_Regulons-Transcription_factor
Caption: multiple pathway databases to identify functional categories enriched for differentially expressed genes (STAR Methods; **Table S5**)
Genes (13): HOXA3, HOXA7, HOXB5, HOXB7, HOXC10, HOXC11, HOXC13, HOXC8, HOXC9, HOXD8, HOXD9, ZBTB7A, ZNF467

Column: NIHMS1544232-supplement-7.xlsx-ATRT-SHH_Regulons-Transcription_factor
Caption: multiple pathway databases to identify functional categories enriched for differentially expressed genes (STAR Methods; **Table S5**)
Genes (13): BHLHE23, EN2, FOXK1, GSX1, HES5, NEUROD1, NHLH1, POU3F2, POU3F4, RFX4, SOX11, SOX21, ZNF250

Column: NIHMS1544232-supplement-7.xlsx-ATRT-TYR_Regulons-Transcription_factor
Caption: multiple pathway databases to identify functional categories enriched for differentially expressed genes (STAR Methods; **Table S5**)
Genes (8): LMX1B, MAFK, MIOS, MITF, MSX2, OTX2, TBXT, ZIC4
